Gene lists read by software from the paper's tables and supplementary files (Rummagene). Names were converted to human gene symbols, whatever the organism studied; row order is not kept.

Genes (15): IDO1, EDDM3B, CTRL, NEFL, GP2, GFAP, ALDH3A1, SPINT3, MMP3, CXCL8, PROK1, OXT, LMOD1, IL12B, FABP4
Column: 12014_2023_Article_9400.nxml--Biomarker
Caption: The AUCs and confidence intervals of all identified candidate biomarkers are shown in (Table **2**)  Areas under the curve (AUC) and 95% confidence intervals (CI) for all identified biomarkers in this study1GFAPNEFLPROK1ALDH3A1EDDM3BSPINT3FABP4CTRLMMP3OXTGP2IL12BLMOD1CXCL8IDO1

Paper: PMC10037798
